Paper: PMC10789784
Gene lists read by software from the paper's tables and supplementary files (Rummagene). Names were converted to human gene symbols, whatever the organism studied; row order is not kept.

Column: 41598_2023_50092_MOESM1_ESM.docx-0-gene
Genes (51): ADAMTS1, AREG, CCR7, CD19, CD2, CD244, CD27, CD28, CD3E, CD6, CD79A, CLEC2D, CORO1A, CPNE5, CST7, CTLA4, CTSG, CTTN, CXCR3, F5, FUT7, ICAM3, ICOS, IFNG, IKZF1, IL10RA, IL2RA, ITGA4, ITGB7, JCHAIN, KLRB1, LAIR2, LTB, MASP1, MMP25, NINJ1, OLR1, PKD1, SAP30L, SBF1, SEC61G, SELL, SLAMF6, SLC3A2, SMS, SPN, TIGIT, TMCO1, TNFRSF8, TPSAB1, YKT6

Column: 41598_2023_50092_MOESM1_ESM.docx-3-Gene
Genes (6): AREG, CCR7, CD6, CTLA4, CTTN, TMCO1
